Paper: PMC7993716
Gene lists read by software from the paper's tables and supplementary files (Rummagene). Names were converted to human gene symbols, whatever the organism studied; row order is not kept.

Column: aging-13-202604-s004.docx-0-Gene
Caption: There were 120 significant co-occurrences with GNPNAT1 amplification genes, as shown in Figure 5D (**Supplementary Table 7**)
Genes (97): ATL1 FBXO34 VCPKMT LRRC9 CDKL1 STYX GPR137C L3HYPDH POLE2 MAP4K5 SLC35F4 MIS18BP1 TRIM9 TTC6 GMFB SOS2 NAA30 DNAAF2 GCH1 MAPK1IP1L FKBP3 PSMC6 JKAMP RPL36AL SIX6 EXOC5 ABHD12B CDC50B ACTR10 NID2 PRPF39 PELI2 TXNDC16 CFL2 TIMM9 MNAT1 NIN SOCS4 FOXA1 SLC25A21 MDGA2 GNG2 KTN1 TMEM260 L2HGDH ATG14 WDHD1 CNIH1 DAAM1 TOMM20L CGRRF1 CCDC175 SAMD4A PSMA3 KIAA0586 TRMT5 CCDC198 ARID4A RPS29 MIPOL1 KLHDC1 RTRAF FRMD6 BAZ1A ERO1A OTX2 DACT1 MGAT2 DMAC2L PYGL TMX1 RTN1 TBPL2 FERMT2 GPR135 AP5M1 TOGARAM1 PTGER2 SIX4 BMP4 PRKCH FANCM SLC38A6 LGALS3 LRR1 PPM1A RPL10L KLHDC2 SAV1 DLGAP5 DDHD1 ARMH4 PTGDR KLHL28 CDKN3 ARF6 NEMF
